Paper: PMC9073682
Gene lists read by software from the paper's tables and supplementary files (Rummagene). Names were converted to human gene symbols, whatever the organism studied; row order is not kept.

Column: jkac054.nxml--JASPAR_match
Caption: resulted in merely 12 remaining k-mers of interest after applying the same stringency criteria (**Table 1**)  De Bruijn graph significant k-mers—NFIXNR2C2 (var.2)MEIS1TEAD3SOX18BARHL1ZNF354CGSX2ARNT::HIF1ATFE3USF1GATA2TBX4TBX5MGAFOS::JUNTFE2
Genes (11): TBX4, TEAD3, USF1, BARHL1, MEIS1, SOX18, MGA, GSX2, TBX5, ZNF354C, GATA2
